Gene lists read by software from the paper's tables and supplementary files (Rummagene). Names were converted to human gene symbols, whatever the organism studied; row order is not kept.

Genes (40): ALDOB AMBP APOA4 APOC3 AZGP1 B2M B4GALT5 C3 C6 C8B C9 CFD CHI3L1 CLU CRP CST3 CTSD EFEMP1 F5 IGFALS IGFBP2 IGFBP4 LAMP2 LCAT LCN2 LYZ MASP1 P4HB PROC PTGDS RBP4 SAA2 SELENOP SERPINA4 SERPINA5 SERPINF1 TALDO1 VCAM1 VSIG4 VWF
Column: 15010_2025_2628_MOESM1_ESM.docx-7-Supplementary_Table_7_Significantly_differentially_abundant_proteins_as_determined_by_plasma_proteomics_1

Genes (161): ACAA2 ACTB ACTC1 ACY1 ADH1B ADIPOQ AGT AGXT ALDH1A1 ALDOA ALDOB APCS APOC1 APOC2 APOC3 APOC4 APOF ASS1 ATRN B4GALT5 BCHE BTD C1RL C1S C2 C3 C4BPB C4B_2 C6 C8A C8B C9 CA1 CAT CDH5 CFB CFHR2 CFHR5 CFI CFL1 CLEC3B CLU CNDP1 CORO1A CPB2 CYCS DCXR DDAH1 ECM1 EEF1A1 EEF2 EFEMP1 ENO1 F10 F11 F13A1 F13B F5 F9 FABP1 FAH FETUB FGL1 FLNA FLNB FTCD FTL GAPDH GOT1 GPI GSTA1 GSTO1 H2AC17 H2BC12 H3-7 H3C12 H4C16 HABP2 HBA2 HBB HGFAC HP HPX HRG HSP90AA1 HSP90AB1 HSP90B1 HSPA5 HSPA8 ICAM1 ICOSLG IDH1 IGFBP2 ITIH2 LAMP2 LAP3 LCAT LCP1 LDHA LILRA1 LPA LUM MAN1A1 MASP1 MASP2 MB MBL2 MDH1 MINPP1 MSN MST1 MYL6B P4HB PAICS PDIA3 PDLIM1 PEPD PGAM2 PGD PGLYRP2 PIGR PKM PLG PRDX1 PRDX2 PROC PROS1 PROZ PRTN3 PSMA3 PSMA5 PSMB3 RPL12 S100A8 S100A9 SAA1 SAA2 SAA4 SELENBP1 SELENOP SELL SERPINA10 SERPINA5 SERPINC1 SERPINF2 SHBG SOD2 SORD TAGLN2 TALDO1 TGFBI TKT TPI1 TUBA1B TYMP UGP2 VASN VTN VWF YWHAZ ZYX
Column: 15010_2025_2628_MOESM1_ESM.docx-9-Day_1_-_Cluster_B_vs_Cluster_C_1

Genes (26): AMBP APOE B2M C1RL C3 C7 CFD CLU CRP CST3 EFEMP1 F11 FBP1 GC GPI HPX LAMP2 LCAT LUM LYZ PLG PRSS2 SERPINF1 SOD3 VSIG4 VWF
Column: 15010_2025_2628_MOESM1_ESM.docx-10-Day_4_-_Cluster_A_vs_Cluster_B_1

Paper: PMC12675651
